Gene lists read by software from the paper's tables and supplementary files (Rummagene). Names were converted to human gene symbols, whatever the organism studied; row order is not kept.

Genes (224): RAD51C, MANF, RBPJ, PTEN, OR2B3, DNAJC11, IPO13, TSC1, HMGA1, SNRPG, C17orf100, MYH10, SMIM24, ELAVL1, SNAP23, PSMD14, ZNF615, SMAD2, DNMT3A, OR4M2, PSMA5, RAD9A, BAG6, KIRREL1, TTC9C, RPL27, LSM11, RPL6, SCAF8, SBF2, STMN3, RPS24, TTC5, CCDC6, CUL5, DMP1, AURKA, DOLK, RPS25, PGS1, PYCARD, MTOR, DAD1, KLK5, TUBB2B, ADGRG6, WNK1, USP28, SH2D6, KDM2A, CAMK2D, TAOK1, FOXI3, DCP2, SNRPD3, GALNT17, RPL24, SAV1, DARS1, RPS18, EIF4E2, BAZ1B, PPP1CC, TEDC1, ZNF704, AAGAB, KANSL1L, RPAIN, MYH9, SRPK2, ROCK2, WEE1, ZBTB49, H2AC14, ZNF764, HPCAL4, RECQL, TMED10, CARS1, NHP2, SRY, ZNF689, TNPO1, ATP5F1A, E2F3, MAPK7, TELO2, DHPS, CAV1, SENP6, CSNK2A2, DPH2, MAEA, TGFBR1, PRPF8, PRMT1, NF2, DCHS1, GAL, TUBB2A, KMT2A, MLLT6, IARS1, CHD4, TP53, RB1, GIGYF1, ERMAP, ASAP1, HSPA8, MCM4, MRPL41, SLC2A6, VPS37A, GPNMB, PSMB4, NOL10, BEX5, SPART, FLOT2, RANBP6, OR1I1, MAP4K4, MTHFD2L, KCTD17, PMAIP1, PLEKHA1, TRRAP, ZC3HC1, ZNF510, CIAO2B, TUT1, ZNF211, F13A1, KIF11, MOG, RPUSD4, SIN3A, CTPS2, GPR158, AMOTL2, BNIPL, RPP21, TTC28, SHF, ZNF608, LATS2, BCL2, NLE1, ANKFY1, FTO, YWHAH, DDR1, PAXIP1, MAVS, TBL2, CDR2, LMAN1, RNF181, AFF3, TVP23B, CASP2, SLC7A11, YARS2, PIK3IP1, IRX1, DHX35, TIAM2, PRIMPOL, ZNF326, TBC1D20, DPH1, ELL, TFPT, SEC22A, IQGAP1, ARPC4, CNOT9, FBXW11, HAUS5, TGFBRAP1, FAM110C, STS, PDCD10, PLK1, CTNNA1, WDR11, GINS2, SSR2, CHEK1, TRIM45, RPS9, CNTN2, ZNF710, GLT6D1, PRPF38B, TMEM106C, TADA2B, PCNP, RUVBL1, RPL23A, CDV3, OR6A2, RBM25, E2F7, MLH1, ATR, ZDHHC24, SMC2, SPTBN1, MDH1, ATM, MORN2, RAVER2, UBAP2L, PLBD1, LLGL1, CDKN2A, PRKAB2, TGFBR2, TSSK2, CSTF2T, NELFCD, LTO1
Column: CPR-58-e13788-s004.xlsx-Sheet1-AAGAB

Paper: PMC12584864
